Paper: PMC5732733
Source: Rummagene, which extracts columns of genes from supplementary tables. Genes are given as human symbols even where the study used another organism, and not in the table's order.

Column: oncotarget-08-103364-s002.xlsx-Sheet1-Gene_Symbol
Caption: top 100 differentially expressed genes were presented in Figure 5A (For details, please see **Supplementary Table 1**)
Genes (99): A2M ABCE1 ADAM33 ANP32B ARHGAP20 ARHGEF17 ATIC BOC BRIX1 CBX3 CCNB1 CCT4 CCT7 CCT8 CDC25A CENPH CEP78 CHAF1B CKS2 DAZAP1 DCHS1 DDR2 DEK DKC1 ERH EXOSC2 EXOSC3 FAT4 FBXL7 FRY GAR1 GHR GPR162 H2AZ1 HDAC2 HNRNPA1 HNRNPA1L2 HNRNPA2B1 HNRNPC HNRNPF HNRNPK HSPD1 HSPG2 IRAG1 KLF7 MAD2L1 MFAP4 MND1 MRPL50 MRPS2 MTHFD1 NAA35 NACAD NCAPG NHSL2 NOL8 NOP58 NPM1 NUCLEOLIN NUP37 OLA1 PA2G4 PAICS PDZD2 PLK4 PMPCA POLE3 PPAT PREX2 PRPF4 PSPC1 PTGES3 RAD23B RBMS3 RBMX RCL1 RMI1 RPF2 SCN4B SET SMC2 SNRPA SNRPG SNX33 SORCS2 SRSF3 SUPT16H SYNCRIP SYNPO TACR1 TEX10 TFAM TNS1 UBQLN1 UCHL5 VRK1 WDR43 WDR5 ZNF367

Column: oncotarget-08-103364-s004.xlsx-20170816113201-Source_Gene_Symbol
Caption: Cytoscape environment (Supplementary Figure 1, full list of physical interaction proteins are presented in **Supplementary Table 3**)
Genes (190): ACLY ADRB2 AHSA1 APBB1 AQP5 ARRB1 ARRB2 ASB2 AURKA BAG3 BTRC CAND1 CBX4 CCAR1 CCDC15 CD81 CDC5L CDC73 CDH1 CDK1 CDK2 CDK9 CDKN1A CIRBP CMTM5 COPS5 CRBN CRY1 CRY2 CSK CSNK1E CTNNB1 CTNNBL1 CUL1 CUL2 CUL3 CUL4B CUL5 CUL7 DCUN1D1 DDX1 DDX17 DDX5 DHX15 DHX9 DOCK2 EED EEF1A1 EEF1D EGFR EIF3F EIF4A3 EIF5 ELAC2 ELAVL1 EMD ESR1 FBXO32 FBXO6 FERMT2 FN1 FUS GFI1B GRB2 GZMA GZMK H3-3A H3-4 H3C6 HGS HNRNPA0 HNRNPA1 HNRNPD HNRNPF HNRNPH1 HNRNPH2 HNRNPK HNRNPL HNRNPU HUWE1 ICAM1 IGSF8 ISG15 ITGA4 ITK ITSN2 IVNS1ABP KCNMA1 KHDRBS1 KHDRBS2 KHDRBS3 LGR4 LRRK1 LYN MAGOH MAPK13 MATR3 MBNL1 MCM2 MDM2 MEPCE MORF4L1 MORF4L2 MRGBP MYC NCK2 NEDD4 NEDD8 NTRK1 NUCLEOLIN OBSL1 OTX2 PA2G4 PABPC1 PARK7 PCBP1 PCBP2 PDS5A PIN1 PKM PLCB1 POC1B POU5F1 PRKN PRMT1 PRMT8 PRPF40A PTBP1 QKI RAB7A RALY RBFOX2 RBM10 RBM4 RBM42 RBMX RBMY1F RC3H1 RPA1 RPA2 RPA3 RPS5 RPS6KB2 SEC16A SENP2 SF1 SF3A2 SH3KBP1 SIRT1 SIRT6 SMARCAD1 SMURF1 SNRPA SNU13 SNW1 SNX9 SRC SREK1 SRPK2 SRRT STAU1 SUMO1 SUMO2 SYNCRIP TAF15 TCEA2 TCERG1 TERF2IP TOP1 TP53 TP63 TRMT1L TRMT61B TUBA4A U2AF2 UBC UBE2I UBFD1 UBL4A UQCRC2 VCAM1 VHL WBP4 WWOX WWP2 XPO1 YARS2 YBX1 YWHAH YWHAQ

Column: oncotarget-08-103364-s004.xlsx-20170816113201-Target_Gene_Symbol
Caption: Cytoscape environment (Supplementary Figure 1, full list of physical interaction proteins are presented in **Supplementary Table 3**)
Genes (124): ABI2 APEX1 CAMK2A CARM1 CASP2 CBLB CBX4 CCAR1 CCDC33 CEBPB CIRBP CNNM3 CNOT12 CSK CTNNBL1 DALRD3 DDX1 DDX17 DDX5 DHX9 DIDO1 EFTUD2 ELAVL1 FBXL18 FNBP1L GAA GRAP2 GTF3C4 HMGB1 HNRNPA0 HNRNPA1 HNRNPA3 HNRNPD HNRNPK HNRNPL HNRNPLL HNRNPM HNRNPR HNRNPU HSPA4 IDH3G ILF3 KHDRBS1 KHDRBS2 KHDRBS3 KLHL23 MARK4 MATR3 MDM2 MRPL23 NAPRT NCK2 NPDC1 NPLOC4 NUCLEOLIN NXF1 PABPC1 PCBP2 PCDHB14 PDIA3 PELI2 PIAS3 PLCG1 PPP1R10 PRMT1 PRPF31 PRR3 PTBP1 QKI RAB7A RALY RANBP2 RASD1 RBFOX2 RBM10 RBM3 RBM4 RBM41 RBM42 RBM7 RBMX RBMY1A1 RBMY1F RCC1 RPS7 RTP5 SART3 SENP2 SF1 SF3A1 SF3B1 SF3B3 SMAD3 SNRNP70 SNRPA SNRPD1 SNU13 SNX33 SORBS3 SPG7 SPTAN1 SRRM2 SRRT SRSF1 SRSF11 SUPT5H SYNCRIP TARDBP TP53 TP63 TPM4 TYK2 U2AF1 U2AF2 UBE2I USP14 VAV1 VCP XRCC6 YBX1 YTHDC1 ZFC3H1 ZNF385C ZNF792
